Paper: PMC7337752
Source: Rummagene, which extracts columns of genes from supplementary tables. Genes are given as human symbols even where the study used another organism, and not in the table's order.

Column: jiaa363_suppl_supplementary_tables.doc-0-Group; jiaa363_suppl_supplementary_tables.doc-1-Group
Genes (25): CCL2, CCL27, CCL5, CCL7, CXCL10, CXCL9, HGF, IL10, IL13, IL15, IL17A, IL18, IL1RN, IL2, IL3, IL4, IL5, IL6, IL7, IL9, KITLG, LIF, MIF, TNFSF10, VEGFA
